Source: Rummagene, which extracts columns of genes from supplementary tables. Genes are given as human symbols even where the study used another organism, and not in the table's order.

Genes (16): SHCBP1, GRM6, HELB, TARS3, RALGPS1, AASS, ADGRV1, GREB1, DHX35, PLCZ1, BICDL2, DST, BEND4, HIBADH, PDZD7, STX18
Column: jciinsight-10-191122-s051.xlsx-Table_S1-Table_S1_Information_of_16_rare_and_deleterious_variants_shared_by_subjects_III-1_and_II-1

Paper: PMC12643492
